Paper: PMC13783652
Gene lists read by software from the paper's tables and supplementary files (Rummagene). Names were converted to human gene symbols, whatever the organism studied; row order is not kept.

Column: 12879_2026_14273_MOESM2_ESM.pdf-6-C2
Genes (10): BBS9 C12orf57 C3 C4A C5 C6 C7 C9 PLAC8 SUPT20H
